Paper: PMC11871343
Source: Rummagene, which extracts columns of genes from supplementary tables. Genes are given as human symbols even where the study used another organism, and not in the table's order.

Column: 41525_2025_480_MOESM1_ESM.pdf-2-CARD8
Genes (82): RIPK1, POLA1, TRIM22, CTLA4, SKIC3, ITCH, CD40LG, SLCO2A1, SLC26A3, CYBB, GUCY2C, CARMIL2, FOXP3, PRKCD, IL2RG, IKBKG, IL10RB, PIK3R1, CD3G, SKIC2, STAT3, HSPA1L, CD55, FMNL2, ICOS, TGFBR2, STAT1, IL10, NLRC4, HPS4, STXBP3, SIRT1, LIG4, LACC1, STIM1, NPC1, CDC42, ELF4, IL2RA, SLC37A4, IL10RA, PI4KA, NCF4, RTEL1, CYBA, TGFBR1, MVK, HPS1, IKZF1, SAMD9, IL2RB, IL21, SYK, RAG1, NOP10, RAG2, RELA, ITGB2, CYBC1, CASP8, IRF2BP2, NCF1, MASP2, PIK3CD, DCLRE1C, COL7A1, G6PC3, PTPN2, MALT1, TGFB1, SCGN, TNFAIP3, NCF2, DKC1, LRBA, HPS3, RBCK1, NFAT5, FERMT1, IL37, DOCK2, SLC9A3

Column: 41525_2025_480_MOESM1_ESM.pdf-4-Official_gene
Genes (47): MASP2, RELA, NCF1, CASP8, CARMIL2, IL2RB, SKIC2, SLC26A3, SAMD9, STAT3, HSPA1L, LIG4, ZAP70, CYBC1, GUCY2C, AGR2, HPS4, COL7A1, HPS3, NPC1, TRNT1, CYBA, IL10RA, CARD11, HPS1, CD55, SLC37A4, MALT1, RTEL1, WNT2B, STAT1, RBCK1, RAG1, ITGB2, G6PC3, TGFB1, ANKZF1, LRBA, TYMP, CARD8, PI4KA, TTC7A, CYBB, RIPK1, ADA, SKIC3, ADA2

Column: 41525_2025_480_MOESM1_ESM.pdf-5-Official_gene
Genes (33): NPC1, SLC37A4, SKIC3, PTPN2, ARPC1B, SLC9A3, TYMP, IL2RB, CYBB, SAMD9, HSPA1L, G6PC3, TRNT1, RELA, CYBA, STAT1, MALT1, DOCK2, STIM1, ITGB2, PI4KA, DCLRE1C, CARMIL2, SLCO2A1, CARD11, SYK, LIG4, NCF1, WNT2B, LRBA, ADA, RAG1, MASP2
